Paper: PMC8051743
Gene lists read by software from the paper's tables and supplementary files (Rummagene). Names were converted to human gene symbols, whatever the organism studied; row order is not kept.

Column: JCMM-25-4110-s002.xlsx-Supplemental_Table_3-Unnamed_9
Caption: 10.1 (IQR 5.4‐17.2) months following EUS diagnosis. Patient clinical demographics are summarized in Table **S1**  Table S1‐S6  Click here for additional data file
Genes (207): A4GNT, ABCA4, ABTB3, ACP7, ADAM29, ADCY5, ADD3, ADGRL2, AMMECR1, ANKRD6, ANKS1B, ANTXR1, AP2B1, ARHGAP25, ARHGDIB, ARID1A, ARL15, ASXL3, ATAD5, ATP6V1E1, AUTS2, AXIN1, AXL, BCL2L14, BCR, BID, BLNK, BNC2, BORCS5, C19orf47, CACNA1B, CACNA1G, CADPS2, CAPN15, CCDC171, CCDC91, CCNYL1, CCSER1, CDH18, CEACAM8, CECR2, CERS6, CHMP3, CNOT6L, CNTN1, CNTN5, COL15A1, COMT, COPB1, COPS3, COPZ2, CSMD1, CSMD3, CTNNA3, DGCR2, DLGAP2, DNAH6, DOCK2, DUSP22, EHMT1, ELOVL2, EPHA4, ERC2, ESS2, ETV6, FANCL, FBLN1, FBXO46, FCGBP, FERMT2, FHAD1, FHIT, FSCB, FSTL5, FTO, FUNDC1, GAL3ST1, GARRE1, GAS2, GASK1A, GGN, GLDN, GMDS, GNB1L, GRIK5, GXYLT1, HEXD, HIF3A, HIVEP1, HNRNPH1, HS3ST4, HTR4, IGK, IGSF23, IL1RAP, ILDR1, IMMP2L, IPO11, IQGAP1, ITFG1, KAZN, KCNMA1, KCNQ1, KDM3A, KIF26B, KLHL9, LARGE1, LHFPL3, LIPE, LPP, LRGUK, LRP1B, LRP6, LUZP1, MACROD2, MAP3K13, MAPT, METAP1, MIB1, MIPOL1, MRTFA, MSH2, MSH3, MTAP, MTFR2, MTUS2, MYO18B, NAALADL2, NARF, NECAB1, NF2, NKAIN2, NLK, NPAS3, NRXN1, OLFM1, OPHN1, PASK, PCGF2, PIGQ, PIK3AP1, PIK3C3, PIP5K1B, PLEKHA1, PLEKHG2, PNPLA5, PPFIBP1, PRKN, PROSER3, PRX, PSG9, PSMC4, PTPRD, RAB17, RALGAPA2, RBFOX1, RBP5, REPS2, RIT2, RPS6KA6, RSPH14, RTN2, SCPEP1, SH3RF2, SIRT2, SIX4, SLC24A2, SLC30A8, SLC35A1, SLC4A4, SLFN12L, SMCO2, SMG9, SND1, SNRPD2, SOX5, SPTBN4, SRBD1, SRCIN1, STAP1, STPG2, SUPT5H, SYT1, TACC1, TBCB, TEK, THOC1, TIMM50, TJP2, TPMT, TRAK1, TRDN, TRG, TUFT1, TYW1, UNC5C, UQCC6, WWOX, XRCC1, ZBTB1, ZDHHC2, ZNF112, ZNF30, ZNF461, ZNF526, ZNF529, ZNF568

Column: JCMM-25-4110-s002.xlsx-Supplemental_Table_3-Unnamed_10
Caption: 10.1 (IQR 5.4‐17.2) months following EUS diagnosis. Patient clinical demographics are summarized in Table **S1**  Table S1‐S6  Click here for additional data file
Genes (202): AAK1, ABCC3, ABI3, ADAM9, AGMAT, AGO4, AKAP14, AMDHD1, ANKS1A, ANKS1B, ANO10, APCDD1, ARL15, ARMC8, ARVCF, ATG10, AXL, BCAT1, BCL2, BCL2L14, BCR, BORCS5, C10orf67, C22orf31, CADM4, CALN1, CAMTA1, CAPN2, CCDC172, CCNP, CDH10, CDH18, CDH4, CDH8, CDIN1, CELSR1, CFAP43, CLTCL1, CNOT6, CNOT6L, CNTN1, CNTNAP3, COBLL1, COL14A1, COLEC12, CREBL2, CRLF2, CSMD3, CTBP2, CTSS, CUL9, CYP2F1, CYRIB, DBF4B, DDB1, DDX47, DEUP1, DGCR2, DGCR8, DGKA, DIAPH1, DLC1, DLGAP2, DMXL2, DNER, DNTT, DRC11, DUSP16, EHMT1, EMID1, ENTREP1, ERC2, ETV6, FAT1, FGD4, FHIT, FNIP1, FPR3, GLT8D2, GPRC5D, GRAMD4, GRID2, HDLBP, HEBP1, HIVEP1, HORMAD2, HOXB3, HS3ST4, HTR4, HTRA1, IFT140, IGK, IL3RA, ILKAP, IMMP2L, IPO11, IQGAP1, ITFG1, JUP, KAT7, KIF26B, KIF6, KREMEN1, LARGE1, LASP1NB, LRP1B, LRP6, LRRFIP1, LRRTM4, LYPD4, MACROD2, MAG, MAML3, MAN2A1, MAPK1, MIPOL1, MLLT1, MORC2, MREG, MTCL1, MTMR3, MTTP, NEK5, NELL2, NOS1, NRXN3, NSD1, NSF, OPHN1, OSBP2, PHKB, PIEZO1, PIKFYVE, PLAUR, PLXDC1, PPP1R36, PRKN, PRR14L, PTHLH, PTPN3, PTPRD, QPCTL, RALGAPA2, RASGRP4, RBFOX1, REL, REPS2, RETREG3, RIOK3, RIT2, RYR3, SAMTOR, SENP2, SH3GL3, SLC16A2, SLC22A15, SLC30A8, SLC4A4, SLC6A6, SNRPD2, SNX25, SORCS1, SPAG9, SSH1, STN1, SUPT5H, SYN3, SYT1, TBC1D22A, TBCB, TCHHL1, TCN2, TEK, TENM2, TEX36, TIMM50, TIPE1, TJP2, TMPRSS6, TNRC6B, TOM1, TOX3, TPTE, TRDN, TRG, TUT7, TYW1, UBE2E1, UBE3A, ULK4, UNC5C, UTP18, WWOX, XPNPEP1, ZBED4, ZNF160, ZNF180, ZNF320, ZNF529, ZNF614, ZNF652, ZNRF3

Column: JCMM-25-4110-s002.xlsx-Supplemental_Table_4-Unnamed_1
Caption: 10.1 (IQR 5.4‐17.2) months following EUS diagnosis. Patient clinical demographics are summarized in Table **S1**  Table S1‐S6  Click here for additional data file
Genes (18): ADAM9, ADCY5, ADD3, AGO4, APCDD1, ARHGDIB, ARID1A, ATG10, CNOT6L, CTBP2, IL1RAP, MSH3, NELL2, PIP5K1B, SH3GL3, TACC1, THOC1, TJP2

Column: JCMM-25-4110-s002.xlsx-Supplemental_Table_5-Supplemental_Table_5_Common_PDAC_hits_in_potentially_relevant_clinical_genes
Caption: 10.1 (IQR 5.4‐17.2) months following EUS diagnosis. Patient clinical demographics are summarized in Table **S1**  Table S1‐S6  Click here for additional data file
Genes (40): ADAM9, AGO4, AMIGO2, ANKS1A, ARHGDIB, ARID1A, ATG10, CACNA1B, CACNA1G, CDH10, CDH4, CLTCL1, CNTN1, CRLF2, DAXX, DGCR8, FAT1, GATA6, KCNMA1, KRAS, LRP1B, MAP3K13, MAP4K1, MAPK1, MAPT, MORC2, MSH2, NLK, NPAS3, PAK4, PIP5K1B, RASA1, REL, RET, SH3GL3, SND1, SSH1, TERT, THOC1, YES1

Column: JCMM-25-4110-s002.xlsx-Supplemental_Table_6-Unnamed_10; JCMM-25-4110-s002.xlsx-Supplemental_Table_6-Unnamed_14
Caption: 10.1 (IQR 5.4‐17.2) months following EUS diagnosis. Patient clinical demographics are summarized in Table **S1**  Table S1‐S6  Click here for additional data file
Genes (9): A4GNT, ADCY5, ARID1A, FHIT, MSH3, NAALADL2, PIP5K1B, SLC35A1, TACC1

Column: JCMM-25-4110-s002.xlsx-Supplemental_Table_6-Unnamed_11; JCMM-25-4110-s002.xlsx-Supplemental_Table_6-Unnamed_15
Caption: 10.1 (IQR 5.4‐17.2) months following EUS diagnosis. Patient clinical demographics are summarized in Table **S1**  Table S1‐S6  Click here for additional data file
Genes (13): ADAM9, AGO4, ARMC8, ATG10, CNOT6L, DDB1, DIAPH1, FAT1, ILKAP, MAN2A1, PIEZO1, TEK, TJP2

Column: JCMM-25-4110.nxml--Unnamed_0
Caption: Table **2**  Potential clinically significant somatic variantsKRASOGTSGNLKARID1AMAP3K13MAPK1CNTN1ADAM9SH3GL3LRP1BTSG, OGREL
Genes (31): AGO4, AMIGO2, ANKS1A, ARHGDIB, ATG10, CACNA1B, CACNA1G, CDH10, CDH4, CLTCL1, CRLF2, DAXX, DGCR8, FAT1, GATA6, KCNMA1, LRP1B, MAP4K1, MAPT, MORC2, MSH2, NPAS3, PAK4, PIP5K1B, RASA1, RET, SND1, SSH1, TERT, THOC1, YES1

Column: JCMM-25-4110.nxml--Unnamed_1
Caption: Table **2**  Potential clinically significant somatic variantsKRASOGTSGNLKARID1AMAP3K13MAPK1CNTN1ADAM9SH3GL3LRP1BTSG, OGREL
Genes (11): ADAM9, ARID1A, CNTN1, KRAS, LRP1B, MAP3K13, MAPK1, NLK, OGN, REL, SH3GL3
